Source: Rummagene, which extracts columns of genes from supplementary tables. Genes are given as human symbols even where the study used another organism, and not in the table's order.

Genes (2142): HGH1, SMIM10, ABI3BP, ESPL1, PDE5A, FBLN2, NCEH1, DNAH17, B3GNT6, SATB1, GTSE1, ERO1B, CETP, CNRIP1, GDPD2, DTL, F10, SELENOM, CNFN, MDGA1, CCL3, RAB30, BUB1, SGK1, NSG1, RAD54L, GSTM2, BCL2A1, HK3, GNAI1, SLC52A3, L1CAM, PLOD3, SH2D2A, CC2D2A, ALDH3A2, MUC13, PUS7, BOP1, GJB3, CDIP1, ACKR1, PBXIP1, BRI3BP, CHDH, PMAIP1, ZNF761, MTHFD2, TBX1, TMPRSS4, PTPRZ1, AURKB, POU6F1, ELF3, NCAPD3, GINS1, CNTN1, PPP1R12B, PALMD, HOXC9, INKA1, UBE2C, ZNF229, EGFL6, ZNF888, FBXO32, PRR19, HOXB6, PER1, HNF4G, STAT1, SALL4, TONSL, GPD1L, CST1, TMC5, PACC1, DSTN, PLK4, ADGRG5, WDR97, ANTXR2, CYSLTR1, TCEA3, IL33, SYNC, PRKN, ZNF880, CGN, EFHD1, ZNF662, MXI1, KIF18B, ADAMTS2, CACNA2D2, IRAG1, INSYN1, CELSR1, IGF2BP3, RTKN, CKS2, SPON1, WNT9A, SGCE, CEBPD, ACAN, TP53INP2, EPHX1, IRX3, PCNA, NDNF, TCEAL1, STAC3, CKAP2, SLCO4A1, CHRM3, NXPH4, PALM, NLGN4X, ZMYND15, GPRIN3, SERPINA1, OGN, TRABD2A, ZNF468, HENMT1, GSTA4, SLC52A2, ZIK1, VSIG2, BCL2, HAS3, SFRP1, FAIM2, GAS1, FAHD2B, HNF4A, NEB, MPV17L, SAPCD2, CACNB4, IGSF10, FOXL1, ALDOB, TMEM8B, NELL2, MT1G, ULBP2, SBSPON, SYNGR1, GBP5, UCHL1, ATF3, CLN6, COL11A1, MUC16, EPHA10, NDRG2, PGR, PIK3AP1, TUBB2A, CDCA5, HSPA2, CPED1, BLACAT1, DNAH5, SCARA5, FILIP1, THY1, MET, REEP1, CYP2B6, CASQ2, MMP7, PDE2A, ASCL2, INHBA, KLHDC7B, GLRB, C3orf18, PYCR1, ZNF165, CEP15, CENPL, PLK1, CCL3L3, GALNT17, MDK, MMP28, LINGO1, ZNF134, RPP25, SCN7A, TFAP2A, SLAMF8, RASL12, HK2, EPHA4, AGMAT, SLC17A9, ACER2, EVC2, ATP2A1, CENPM, RBP1, LGI4, MARVELD3, IL33R, RAD54B, OAT, MAMDC2, FSIP2, RELT, ALOX12, NPR3, FABP4, CRYAB, CD79B, PRR5L, KIF24, ZNF470, PDLIM2, GPR39, PRAME, ESR1, C3orf70, MMP1, EPM2A, C1QL1, PRUNE2, SLIT3, FOXD2, NMUR1, UBE2QL1, ARHGEF37, ARHGEF25, GJB4, FAM149A, JUND, BAG3, SLC60A1, CTSF, LY6E, SVEP1, NETO2, PCDHGB7, KRT20, RAB19, TMEM150B, P2RX1, BNC2, STRA6, SRMS, CCDC9B, MATN3, UAP1L1, P3H4, ATAD5, UHRF1, LZTS1, LGALS9C, FIGN, ILDR1, RELN, ASF1B, PPP2R2B, RAD51AP1, RNASE1, TPM1, LRRC3, DNAH2, MFAP5, ZBTB47, GPLD1, TIPE3, NANOS1, CKS1B, STARD9, LRFN4, ADH1C, TNFRSF25, QSOX2, GEN1, MGAM, RSPO3, AKR1C1, CLDN3, ETNK2, TIAM1, OLR1, TIMP4, CCL15, APLP1, CBLC, PLN, WSCD1, SCIN, PRSS22, TMC7, CDC6, CSMD2, TPX2, GAS7, DUOXA1, PCSK1, ZBTB16, DCAF13, ARHGEF38, RMI2, NOX4, RUNDC3B, SSC5D, LIMK1, PLEKHG4, SPAG5, MCM2, MC1R, KCNJ14, LSR, EFNA3, MCM4, UBE2T, PRKCG, FOXM1, FEN1, FNBP1, EPSTI1, GREM2, ALDH1L1, PASK, KDF1, PLAC9, SHISAL1, PLPP3, GPR35, AHNAK2, TNNC1, CGAS, PLAU, C2, OTX1, ST6GALNAC2, MYO1B, ADAMTSL1, CBX2, BAIAP2L2, AGT, STIL, FOLR2, PLEK2, ROR1, CYBRD1, RASGRP2, PCDH9, FOXP3, TMTC1, CHRDL1, PARPBP, PIF1, EYA2, IYD, HOXC10, COL7A1, KLF4, IGFBP5, LMOD1, JAM2, DNAAF9, PARD6B, CDC20, ST14, SPP1, AFF3, HMGA2, NTN4, HADH, TSPYL2, MISP, FGFR1, ABCG2, ZNF354C, AKR1B10, PHGDH, ABCA13, PSD, DTX4, PKIA, RNF150, PLEKHS1, ADD2, THSD4, SLC16A7, NTN1, MSLN, NOVA1, HPGDS, OLFML3, ANK2, OSGIN1, CD72, GNG7, CPXM2, COL4A6, SLC2A5, TMEM238L, NR3C2, WDR72, COL5A1, WDR90, ANO9, RFC3, MMP12, PTK7, ADCY5, SVIL, CCR10, RGS11, PINK1, F2RL2, SEZ6L2, TMEM220, DARS2, NR4A1, ZFP36, FAXC, SIGLEC12, POPDC2, SLC9A5, TNFRSF10A, CARD11, PCSK9, S100A1, NUDCD1, EME1, KCNN4, PYCR3, RAMP1, PPP2R3A, PPL, CFAP157, SCN3A, HDC, ADGRF4, NCAM2, ADGRD1, PDE7B, CAD, SLC6A16, RNF207, MACC1, HSPB1, RORA, AASS, TBC1D30, KCNH2, SUSD5, TAMALIN, PRC1, BMP6, SLC4A3, CCDC106, PABPC1L, BMP8A, ASB2, MT1X, TRIM31, PLXNB3, PSCA, ITM2A, LAD1, MCM8, ANGPTL4, P2RY6, C2orf72, LIG1, IL17RB, KBTBD12, RAB3C, GRIK5, PTPRO, GABARAPL1, LARGE2, CATSPERB, HMMR, CXCL12, PPM1K, NCAPG2, NOP2, ARPC1B, CILP2, CENPE, CPEB2, FAM184A, CRYL1, PDZD4, PYGM, FANCD2, CTHRC1, FAM3D, SLC27A2, PCDHGC3, FNDC4, KIF2C, MLLT11, CHTF18, ADAP1, BAIAP2L1, CCNF, CD80, NDC1, TRPM2, LGALS4, ORC1, CACNB2, COPZ2, KANK2, STUM, SMOC2, AR, MUC12, EFCC1, PRDM8, CIMAP3, PTTG1, HOXC8, DSEL, TMEM47, TARBP1, ARLN, CORO2B, SINHCAF, PPP1R14A, FAM227A, CADM3, SGCD, GNG11, ABCC3, OAS2, ATP8B2, RNF217, CPE, MPP7, NBEA, HELZ2, ATP13A4, HOXA10, SHCBP1, DNM3, PLPP7, SOX17, OLFM1, SEMA3E, PPP1R3F, SMPDL3B, ATP1B2, THRB, EGR3, CENPK, TRIM10, DIXDC1, OSBPL6, PTGS1, ITIH5, ZNF677, HELLS, OMD, CLMP, APLN, RERG, TNFSF15, BCKDHA, MYO7A, SNCG, UGT8, TAGLN, HRH2, MACROH2A2, MAP9, NEXN, CHEK1, JUNB, CSTA, MMRN1, ARMCX2, MYL6, DNA2, DNAJB5, LEF1, SIX1, FERMT1, PRR11, COL4A1, MSRB3, ACADSB, SPART, THBS2, JAM3, CELSR3, CXCL1, NDN, ARSL, MAPRE3, GAB1, LDHD, ADAMTS1, KLK6, FKBP10, OXTR, DOCK3, RAI2, CDT1, COL3A1, SERP2, HCN2, CMTM7, FBXL7, NR2F1, ECHDC2, GNAL, USH1C, NR6A1, DSCC1, CD300LF, BLVRB, BEX5, HOXC11, LAMC2, TMEM63A, TNFRSF4, KIT, MCTS2, KIF4A, SLC9A4, ID3, TPD52L1, SACK1B, OSR1, CCNE1, LRRK2, SLC25A42, BCL11A, CAND2, ABAT, ITPKB, MSR1, PARD6G, KCNMA1, PCDHGB5, PEG3, EFEMP1, HEATR1, CORIN, TUBB3, HGD, MYLK, HIF3A, KIF14, SHF, MAPT, TUSC3, CERS4, MEIS1, ABCA8, PRR15, TCF21, FAM228B, OLFML2B, SPTBN4, RAP1A, CLDN2, MPZ, P3H2, ADAM33, FAM3B, KNTC1, ADAMTS14, AIF1L, ATP11A, PARP14, ZNF860, RHBDF2, MTFR2, CDC25C, GINS2, PAK3, SCARA3, CACNA1D, CCNE2, ZNF385D, SPOCD1, SCG2, AKAP19, CDCA2, CXCL6, DZIP1, KCND3, CFAP43, PRKAA2, ZBTB7C, ACACB, ELFN2, FAM91A1, KLHDC8B, C1QTNF6, VCAN, KIF12, CPXM1, MAGEH1, RYR2, BNIP3, TNFRSF12A, PRKG1, GPR3, ATL1, GSTA1, HOOK1, WASF3, DHRS9, ARFGEF3, SNX10, BMP1, INAFM2, NFASC, NR3C1, RSKR, ACADM, PKHD1, SGO2, MXRA7, PAFAH1B3, SIK1, HLF, PKIG, CD1C, CRLF1, SLC26A6, C2CD4A, SORBS2, CYP4F12, PCLAF, PLIN4, CLCN2, LOXL2, PAX8, BTG2, MST1R, MYB, CH25H, JCHAIN, UNC13A, PDE4C, NPFFR1, NPTXR, ZCCHC24, ADAMTS8, FAM50B, MICB, CAV1, ZSCAN31, SMARCD3, RTN4R, TMEM100, TLCD1, MT1M, S100A9, DIAPH3, CES2, PRR15L, EFHC2, PLA1A, VIL1, CLEC10A, RHPN1, GAD1, PNCK, PINLYP, SEMA3D, THEM6, NXPH3, IQGAP3, MID2, ESRP1, SYP, CALCOCO1, LRCH2, SOCS2, TCF7L1, SOX6, DIRAS1, RBPMS2, SOX4, UBE2S, ALDH6A1, PCDHB4, CAMK1D, LLGL2, ECM1, CDC7, FOXF1, DDX11, PRNP, CDK1, APCDD1, ESM1, E2F7, P2RY14, SUCNR1, CIDEC, ARMCX1, PROC, TK1, APBB1, TIGIT, POF1B, COL21A1, AHNAK, SPARCL1, TDO2, MAP1B, PIM1, TYMP, FNDC1, ALDOC, CLDN5, GFRA3, CLEC5A, USP2, GABRB3, PDZRN3, BARX1, C4BPA, POLR1G, LEPR, GADD45B, BBC3, MATN2, ADRB2, SEL1L3, CLSPN, MAP7, ONECUT2, ZBTB4, TNNI1, ZNF367, RNFT2, TDRD5, SPINK1, TTC28, DES, KIF21B, FABP6, DISP1, NPR1, SCN3B, RASL11A, SLC5A6, P2RY1, ADH1B, CHEK2, GRB7, ROGDI, ZNF595, POLD1, CCDC150, TGFB1I1, CST2, TIMELESS, PTHLH, SLC25A34, PRRT1, XPNPEP2, KLF15, CAPN12, TNFRSF9, FBXO27, IL2RA, ITGA8, MKX, LOC102724428, IGFBP6, CGNL1, TTK, KCNC3, LYNX1, AURKA, SLC2A12, IL11RA, CLU, TMEM74B, B3GALT4, CCDC138, HES2, TMC6, FANCI, METTL27, MPC1, IGSF1, RAB42, JUN, FOXP2, CLDN7, TM4SF5, CADM4, TMEM71, EVC, FOSB, SLC12A7, CRACR2B, TSPAN2, KCNE3, MARCHF2, CENPF, GNAO1, TSPAN13, EDN3, SEMA4G, CPA3, FAM229B, MNX1, TUBA1A, BDH2, SAMD12, NCR3LG1, SHH, FAM111B, SNPH, LONRF2, ERFE, COMP, MFAP2, FAM107A, ELL2, PAMR1, WDR62, NFATC4, LIPG, CRY2, KNL1, LTBP4, ZNF793, PRIMA1, HMGN5, SGO1, DNMT1, CARNS1, NNAT, SMIM10L2A, SLC9A9, DPT, CENPU, ZIC2, CENPW, ABCC9, DUSP1, CIART, SNCA, TYMS, ZFPM2, CREB3L1, SLC1A5, C1QTNF3, BRIP1, MMP11, PPAT, PHC1, CDH2, PDLIM4, GPR146, MCM7, GSTM3, DUSP5, LANCL3, CXCL17, KLHDC8A, RUMY1, NME1, CPLX1, E2F1, ITGA11, DKK2, CFAP91, MOCS1, URB2, ZNF626, TDRP, PDE1C, HBB, TTC9, ME1, IGFBP2, KCNQ4, CFP, ADAMDEC1, RTN1, CXCL8, JPH2, ECHDC3, ITGAX, NUDT7, E2F3, GRIP1, MAPK15, TMEM132A, SLC6A14, KIF18A, C12orf75, SLC39A5, KAT2B, MAGEE1, TMEM26, ZNF879, SLC7A4, SMIM5, AGBL2, TTLL6, FBXL22, CDKN3, GLUL, OR2I1, COL14A1, SEMA5B, SLC16A9, SLC1A7, CEP85L, PDGFRB, EPS8L3, JDP2, FRMD5, TSC22D3, ATOH8, SOX2, ENTREP1, LHPP, HOXC6, CDKN1C, KRT17, TOMM34, TRIM59, DNMT3B, CCDC69, HASPIN, RHOJ, IL17D, COL6A3, PBK, TLE2, HPGD, DACT3, AK4, KIF23, CDH23, SOX9, MROH6, ETV4, CBR1, LTF, RECQL4, MAP6, GFRA1, KDELR3, PRRG3, MALL, DAAM2, PIP5K1B, DNAJC22, EEF1A2, RAB9B, SNRPN, PLCH1, TLX1, CCNB1, HSPB7, DEPDC1B, RASD2, MTHFD1L, GFOD1, ZWINT, GPR160, AAMDC, MEOX1, RHOB, DDR2, MCIDAS, ZNF829, NTRK2, BATF, PGGHG, ABCA9, MRGPRF, TESMIN, TNFRSF10B, ITPR1, MGP, RNF43, CHML, PTN, APOBEC3B, CDCA7, SLC28A2, MAOB, PTGIS, RIPK2, SLC44A4, RASL11B, CFL2, COL5A2, NCAPH, ASPM, CAVIN1, TMOD1, SOX5, TACR2, ISG15, TACC3, CTLA4, RBPMS, NUSAP1, TTYH3, ECEL1, LAYN, AKR1C3, CDH3, SPEG, CCL4L2, LIFR, DLGAP5, MEST, CTTNBP2, SLC29A2, SPDYE5, HMGA1, MMP10, NR4A3, ANOS1, NAP1L5, RASSF7, MYEOV, ERCC6L, FAM13C, THNSL2, OIP5, SRPX, ACE2, ACKR3, RNF122, SPATA13, CXCL9, ALDH3A1, INKA2, CHGA, SALL2, KCNE4, HNF1A, PMEPA1, TSHZ3, WWC1, PKMYT1, KRT80, CADM1, GGT6, TWIST2, LAMA2, CLIC3, GABRD, MARCKSL1, VAV2, PDZD2, PGM5, TRPC1, GPRIN1, PBX4, ARHGAP20, RECK, NEURL3, SLX4IP, TRIP13, DDIAS, PRICKLE2, ETFDH, ADAMTS12, MITF, GSN, C7, MYOM3, RBP7, DMPK, OCLN, CAVIN2, SOBP, IQCN, PMFBP1, GGH, DCBLD1, DCN, FAM161B, MXRA5, KIF20B, CNTN4, CXCL10, MKI67, FRZB, SPACA9, ST3GAL3, DNAH3, NDC80, CCDC107, JAKMIP2, CTSV, ARHGAP11A, CDX2, HACD4, PIMREG, PRAG1, HOXA11, STK31, KCTD15, MTBP, HMCN2, PHLDA2, PTGDR2, AMOTL1, VAT1L, HDX, ADAMTS6, GKN1, APOE, ACTG2, PLPP1, SIRPB1, TIMP1, ADAMTSL3, CHI3L1, GLIPR2, ICOS, CYRIA, FCGBP, FGF2, PCSK1N, KCNJ12, ASPHD1, DBF4, CFAP221, EPHX2, FCHO1, BAMBI, C10orf95, KPNA2, ABLIM3, NLRC5, SELENBP1, TSPAN7, SLC22A17, GPM6B, TCEAL3, ASAH2, HDGFL3, BHMT2, GADD45G, C11orf96, C16orf89, BGN, ADAMTSL4, NFIX, RUNX1, FAM117A, DCLK2, RBMS3, CYP1B1, YDJC, CCNI2, RNF128, EXO1, TREM2, MPP2, AQP3, VSIR, PTPN13, TXNIP, C3orf52, LY75, AMT, RYR3, MDFI, CYS1, ASAP3, CHADL, GGTA1, ANO5, POP1, SLC4A11, CDCA8, RRAD, CENPN, MADCAM1, VSTM4, BUB1B, RAB6B, AMPH, ENTPD3, IRF8, E2F8, MEIS2, NRG1, GOLT1A, NACAD, COL22A1, PRKCB, HTR1D, FBXO17, SLC25A23, FANCA, FHL5, EPHA7, SERPINH1, GPX3, NUP62CL, PHYHIP, TENM2, MICU3, PTGR1, SH3KBP1, FHL1, ADGRL3, AOX1, ZDHHC23, ZNF483, AKAP12, WNT5B, XKR9, ABHD11, LHX4, CFB, SELENOP, SNORC, GSPT2, PTGDS, SMPD1, SPARC, NEIL3, LILRB5, RAB3A, UBD, PMM1, DSG2, FLNC, SGCA, LRRC17, CCDC78, NRXN3, KLHL13, ACOX2, TRIM15, LAMP3, IQANK1, POU5F1, C1orf21, TAFA5, TFF2, FAXDC2, MTURN, ASPA, MELTF, BATF2, NUPR1, RFC4, CKAP2L, BRCA1, TOM1L2, OXCT1, CHIC1, ADCY2, APOC1, TENT5B, ADGRE2, NHSL2, GCNT2, CAP2, SYN2, MCC, PIGW, EPHB6, KNSTRN, SH3BGR, RNLS, AJUBA, HAGHL, A4GALT, SKA1, CCL11, ECRG4, NECAB1, SETBP1, SELP, CXCL3, GRHL2, ZNF195, PRKACB, NCKAP5, IFI30, C14orf132, BOC, FOXN3, CACNA1H, SKA3, AKAP6, IGF2BP2, FGF13, DHRS7, ESRRG, LGR5, BTD, C4BPB, ORC6, GAS2L3, HOXA13, CCDC146, KREMEN2, ATP1A2, KIF11, CTF1, KLF8, FIGNL1, TNFRSF11B, CDCP1, PDE8B, COL12A1, CLIP4, STON1, TMEM108, ITGA9, NPIPB11, AP1M2, KIAA1614, SCUBE1, MELK, RCC2, MYOCD, COX7A1, TNS2, TUBB2B, PGM2L1, ARL4D, XK, MAPK10, SLITRK6, GYPC, LAMB3, FOXF2, PRADC1, KIF15, CXCL14, ARHGAP8, ID1, AKR1C2, CLTB, ZNF71, ZNF385B, IL2RG, HDAC9, ZNF570, RIMS3, INPP5A, LRRN4CL, CLIP3, CHST13, NUF2, DENND2C, ANLN, CSRNP1, RUMY2, KCNIP3, KLF2, CYP2C18, SLC7A11, OVOL1, MT1E, EPOP, DUSP19, IL4I1, GNAZ, RCSD1, KCNJ5, GAMT, IGFBP3, HOXA4, SLIT2, PIK3C2G, INAVA, LIMCH1, COL10A1, NCAM1, ANGPTL1, WDHD1, MS4A2, CD36, TSPYL5, RASGEF1A, MND1, MINAR1, ILK, OSBPL1A, MAF, AUNIP, PHYHD1, TNFSF4, SLC28A3, RGS2, GPRASP1, TBC1D31, ARHGAP6, SLC39A10, HMGB3, RCOR2, RFWD3, CHRNA7, SPTSSB, NICOL1, ZNF485, CA2, CEP55, DHRS2, ANKRD37, SATB2, EFS, EGR1, ZNF569, IL23A, CEMIP, FKBP5, CDH17, SPAG16, F2RL1, MAL2, FMO2, MAPK3, ANGPT2, TIGD1, MAD2L1, ANKRD13B, XRCC2, TEF, SMTN, TLR3, SLC15A1, TOX2, COL23A1, BIK, WIPF3, SIDT2, LDB3, TOX3, EFNA2, SOX15, KIF20A, COL4A5, CYP27B1, TMCC2, FEZ1, REEP2, FAM81A, HOXB9, SACK1E, ZNF471, SOSTDC1, PAQR4, FAR2, TIMP3, FOS, SMDT1, FGF14, DNAJC18, ZSCAN18, TLE4, PAQR7, ANKRD29, DPY19L1, TGFBR3, CARD14, LIF, ZNF135, PTPRD, CLDN1, FOXA2, PLXNA1, PTPRH, SERPINB5, ADGRG1, PDGFD, FCGR1A, EMP1, COL1A2, EBF4, TPM2, DMD, FIBIN, TSPAN5, IL6R, RTL5, TNXB, FANCB, SOX21, CRACD, DNASE1L3, SPC24, ABHD8, ZNF239, WNT7B, DCLK1, RTKN2, TNFSF12, MUC3A, MMP3, E2F2, S100A8, RNF180, CCDC80, PIPOX, MT2A, FGL2, RAD51, CACNA2D1, DUOX1, LRP8, FAP, FBXL6, ABCA6, DTX3, CDC25B, KRT7, LIPF, CIT, CCL21, BCL2L14, MARVELD2, EVA1A, ZNF853, SNTA1, ACKR2, GPAT3, PILRB, BTC, CHL1, LPAR1, IER5L, FERMT2, GCNT4, SMIM14, SCUBE2, FHOD3, LRRC2, ACTA2, FUT4, MSX2, SEMA6D, MYRIP, SSBP2, ARHGEF26, ITGA7, KCNJ15, DNAJB4, WNT2, MYH11, TMEM200A, ATAD2, KLHL35, DLG2, SORBS1, RGS9, ANKS4B, ZWILCH, BMERB1, EIF4E3, SMC2, PODN, CAB39L, DIRAS3, EPCAM, TP73, APOB, CLEC3B, LMO3, TMOD2, HJURP, ST6GALNAC3, ACTC1, GJB1, CSRP2, RTL8B, CHAF1B, MYOM1, SLC7A8, TREM1, TRIB3, KIAA1549, CDH11, OSBPL3, CROT, ABHD17C, TPSAB1, COLEC12, PGC, MSH5, C2orf15, KLF9, BRCA2, ITGA2, MYBL2, RRM2, FCGR3A, CENPI, NCAPG, PITPNM3, CLRN3, PDE1B, CSRP1, CDC25A, LARP6, MPP1, PER3, EHF, CCDC34, HES6, ZNF331, PLEKHO1, FGF7, KRT23, PCDHGA2, C5orf34, HAND2, RHPN2, NFKBIE, SPACA4, TNFSF11, GPRASP2, RDM1, CHRNA5, MOCOS, TRAIP, XPO5, SMC4, TRPV6, HAPLN3, MAP2, ANKRD65, SERTAD4, SH3TC2, CILP, TUSC1, POC1A, SLC11A1, INMT, SIX4, CHSY3, FUZ, GALNT16, MAP3K21, POPDC1, MPDZ, FCN1, CLSTN2, IL32, POLQ, TNS1, PCDHGB6, SYPL2, ZGRF1, HELB, MKNK2, GSTM5, SULF1, ARHGAP39, HOXA5, CEP72, RARRES1, PDLIM3, MYZAP, HPDL, EML1, SPDL1, CELF2, THBD, AP1S3, SAT2, ARHGAP10, CBX7, ZNF695, PID1, HBA2, EMX1, L3MBTL4, TOX, SLC25A4, SMAD9, ANKRD33B, FBXO41, EOMES, WLS, MUCL3, PRKAR2B, SEPTIN5, MASP1, SERPINE1, MCM10, ECT2, PODXL, ST6GALNAC6, SLC2A4, TUB, SMIM22, ATP5PF, TPSB2, FXYD6, FLNA, KIF26B, BLM, PLPP2, JAK3, SYNE1, LIMS2, UST, GALNT15, KRTCAP3, MYRF, PLCD1, ITPR3, PRDM5, CLCN4, CES1, RGN, PI16, DYNC1I1, HOMER2, RHEX, MINDY1, ARHGEF4, CYB5R1, ZNF844, EMP3, TMT1A, MYOM2, CLDN11, TMEM255A, PMP22, TUBB6, IFI6, TLL1, FAM110B, OSCAR, ERN2, BEX4, FAM110D, RGS4, CBFA2T3, CIP2A, LMNB1, GDPD5, BEX3, HACD1, PBX1, KRT18, SFRP4, AADAC, ARRDC4, SLAIN1, ID4, MMP9, FAM180A, TSPAN8, SYNPO2, MAGI2, SLC51A, USP43, LYVE1, CCNO, IL24, CFD, GPT, PRELP, GDA, DGKI, MN1, MEX3A, ALKBH7, HROB, CCNA2, PPP1R3C, DSN1, PYGO1, MTFR1L, CYP39A1, TDRD6, FIRRM, RGS5, NGFR, HSH2D, CHIT1, GPX2, CDKN1A, USP51, GLTP, NPTX2, MARK1, PRR7, HNF1B, OSM, PALLD, TMEM200B, MFAP4, HOXB13, HOXB7, FGFBP1, NEGR1, VSTM2L, VAMP2, CENPO, KIFC1, AGRN, SCN4B, FNDC5, CA11, BMPR1B, TMT1B, NME4, GNG4, MYEF2, C1QTNF2, TROAP, MAOA, BDKRB1, CNN1, GINS4, AMH, ZNF518B, WNT4, TSPOAP1, BNIP5, F2R, CCL20, C2CD4D, KCNAB1, ANGPT1, STK32B, FAM13A, F5, NFE2L3, SACK1H, KRT8, CNGA1, CDCA3, SYNM, NOX1, ZNF469, CDON, ZNF568, PDK4, LMNB2, CCNB2, TOP2A, ZNF724, PDX1, NR5A2, FGFR4, SKP2, COL8A1, CA14, NEK2, SCRG1, RGMA, ADAM12, TEAD4, F12, LYN, CCN4, MAPK8IP1, TMEM139, STARD5, PTGER3, SERTAD1, DCHS2, PLCD4, MASTL, NRTN, KL, FOXA3, DKC1, CAPN6, NAALADL1, PPM1H, SLC12A8, NCS1, ROR2, NDRG4, CENPA, CNR1, ADM2, PLCL1, CEMIP2, FOXS1, FZD2, STOX2, GDPD3, FN1, XCR1, CDC45, RAB3IP, SSPN, CHST15, RBL1, NOTCH3, PKNOX2, SDS, SYNDIG1, PTPRS, MMS22L, HSD17B6, AOC3, DTNA, SH3BGRL, IL11, ST8SIA1, HKDC1, IL16, EPB41L3, NCALD, NIBAN1, ZFP28, SPC25, HSPD1, GPER1, TTLL7, LILRB4, GHR, DGKG, CHST1, SOD3, IDO1, BIRC5, OAS3, APOD, NXN, GRIN2D, RAB15, CXCL16, ADAM23, CKB, RPS6KA5, ADAMTS15, GRIN2A, SHISA3, NRN1, LBX2, PDE1A, RCC1, CREG2, HSPB8, CITED2, KCNK3, P4HA3, FRMD3, IKBKE, FRMD6, GDF15, ESCO2, GPR155, S100B, TEDC2, POLE2, COL1A1, LRRC4, TWNK, VLDLR, CAPN9, TMEM25, C1QTNF7, ADAM8, PPP1R3G, SYTL5, CPNE7, FZD10, FRK, LOC400499, CFAP251, CXCL11, RCAN2, BID, CLMB, HOXA2, CLCN5, WFDC1, MOGAT3, HAVCR2, LDOC1, FBLN1, GSDMB, MYL9, BORA, KCNN3, GLI3, EPHB2, CEACAM6, EZH2, TMPRSS3, DENND2A, PDE9A, CLDN4, ZDBF2, PITX1, GPRC5A, MXD1, ZNF287, TCEAL7, RIMBP2, SGSM1, ANKRD35, MGAM2, TICRR, F13A1, ZNF415, B3GNT8, DEPDC1, COL28A1, ADGRG2, AOC1, KCNMB1, CXCR2, KLHDC1, HSPB6, STC2, PCDH7, CSRNP3, RGMB, PLAUR, PTGER1, ENC1, PLA2G7, SUSD4, PAIP2B, ARHGAP24, PKDCC, STRIP2, MICALL1, PODNL1
Column: 12944_2024_2122_MOESM2_ESM.xlsx-Table_S7-All_DEGs_in_Tumor_and_Normal_Groups_n_2381

Paper: PMC11077862 (part 2 of 4)
